Paper: PMC7722448
Gene lists read by software from the paper's tables and supplementary files (Rummagene). Names were converted to human gene symbols, whatever the organism studied; row order is not kept.

Column: 13059_2020_2201_MOESM2_ESM.xlsx-Sheet1-Unnamed_5
Caption: here we developed a CRISPR-based system, namely EpiGo (Epigenetic perturbation induced Genome organization)-KRAB (Fig. **1**)  Additional file 2: Table S1. Target sites of C19Q on the q-arm of human chromosome 19
Genes (84): CADM4, DNAAF3, ETFB, PPP1R12C, PTPRH, GYS1, TNNI3, CYTH2, TMEM190, FCGRT, IL11, BRSK1, FLT3LG, NECTIN2, KCNN4, NTN5, OSCAR, PLEKHA4, ALDH16A1, MYADM, CD177, GFY, TEAD2, KLK7, TMC4, SYT3, POLD1, BCAT2, SLC17A7, LIPE, RDH13, KLK4, BCAM, MYBPC2, SHISA7, GARIN5A, KLK14, MED25, GMFG, ARHGEF1, MYH14, MBOAT7, TMEM145, MEGF8, CBLC, TRPM4, SBK2, FUT1, APOC4, FGF21, NUCB1, KLK6, HSD17B14, RUVBL2, TMEM150B, PHLDB3, XRCC1, PVR, TTYH1, GRIN2D, VSIG10L, TNNT1, CDC42EP5, ETHE1, LYPD5, CAPN12, IGLON5, LIM2, TOMM40, ATP1A3, KLK2, EPS8L1, KLK3, KDELR1, BCL3, APOC2, GARIN5B, CA11, CPT1C, KLK8, ISOC2, SPACA6, EHD2, PRR12
